Paper: PMC6667121 (part 2 of 2)
Gene lists read by software from the paper's tables and supplementary files (Rummagene). Names were converted to human gene symbols, whatever the organism studied; row order is not kept.

Column: pbio.3000166.s034.xlsx-Tumat_cart_HS-RN7SL1
Genes (116): MACF1, VPS52, UBR4, G6PC1, ROR2, SERF2, IRS1, LMLN, PEAR1, ANXA7, WWOX, TEX14, KRT5, RPL34, FNDC1, ZNF362, MLLT6, OTX1, SPIN1, USP24, ARL14EP, PLD3, LRP12, DST, ZNF704, MATN2, COL6A1, EEF1A1, SLC28A2, ATRX, CD274, SRA1, SPHK1, COL1A2, PRNP, AGBL5, CST6, RPP38, ZFP36L1, AHNAK, WDR48, INPP5K, ACTN1, GRAMD4, SLC36A4, TRIM41, DENND4A, RPL5, UBC, AURKB, CEP85L, GFRA2, LAMA5, MYL6, MYOF, ACTG1, TMEM107, CALML5, TRAPPC13, PKNOX1, GFM1, PHC1, COL17A1, ETS2, PLD1, ZNF507, KMT2D, PSME1, MTR, IRS2, PPP6R1, HPCAL1, PXN, PNRC2, TMEM170B, ITPR2, PLEC, TLR7, CASZ1, HR, EPHA1, TXLNA, RECQL, KRT15, PGPEP1, SOD2, LRRC2, SARAF, ARPC1A, HS1BP3, ALKBH5, SPIN4, EPHX1, RPS27A, PRRC1, ASH1L, PLXNA2, DSP, TIPIN, CLPTM1, AGK, CLEC3B, GLS, MANEA, CD44, HNRNPU, GBGT1, GPRC5B, AGL, RFX3, PER1, PER2, SH3BP1, CTXN1, SET, APBB1

Column: pbio.3000166.s034.xlsx-Tumat_liver_HS-RN7SL1
Genes (617): CHRND, FN1, BIRC3, RPAP2, LAX1, CD302, NOL12, ABCD2, ZNF132, PCK2, CDH8, OCIAD2, FDXACB1, GCNT4, IKBIP, ITPRID1, IFT88, DAAM2, NANS, C7, ATXN2L, C3, SERPINF2, RNASEL, TRAPPC13, SGCG, SERPINC1, TMEM82, CMTM7, EYA3, SSR2, NEDD9, VARS2, TFR2, APELA, PRORP, COL18A1, MYH9, FETUB, LRP12, RAB23, ACTG1, DNAJA2, LMBR1, NUDT12, ZBTB4, CFB, CHD2, HSPA5, STARD4, QPCT, AASDH, FGG, MYH14, DDX11, TNKS2, BSG, STAT2, CYP2E1, LUC7L, PFAS, C2, RUSC1, ADM, RAB11FIP1, CATSPERQ, MED28, PIGG, ZNF114, C5AR1, ARMC8, MIA3, MCFD2, LMLN, FBXO43, PRRX1, INPP5K, BLOC1S6, BET1L, POLR2K, FAM76A, PARP4, ALPK1, GPX3, CREBZF, ZNF507, CIMIP2B, TMEM167A, ALOX15, GTPBP8, SCAF11, TMEM107, PDXK, RRBP1, A1BG, GINS4, SLC49A4, STAB2, GBGT1, CD84, AHSG, DMAP1, THAP11, UBA5, MASP1, TMEM170B, DECR2, PNRC2, PRSS53, PJVK, DCUN1D1, B2M, RPL24, SERPINF1, ZBTB8B, INSIG1, NDUFB5, NOTCH2, PGBD2, ACTL7A, AFF1, TMEM278, MMP19, RAD51, PEA15, HJV, PGPEP1, RDM1, ODF2L, SRF, DSCC1, SEBOX, IVD, SLC26A1, AMBP, ASL, PTPRS, FZD5, ASIP, C1QBP, SPAG4, FAM168A, PSAP, EMC10, PIGP, PYCR2, CHIC1, SLC25A25, TRPC5OS, TUBD1, LRP1, PRODH2, AGBL5, PTPRA, ASXL1, SLC14A1, PLEKHM3, WDR72, GLUD1, EIF4EBP2, CD5, CLDN34, SLC19A2, ALDH1B1, ITIH1, RGS9BP, ACSF2, EEF2, RPP14, ATP7A, FKBP1A, SPTBN1, NT5DC1, SSB, SLC38A3, RPS14, WHR1, TXNDC17, TRIM41, CSTF1, SLC36A4, RGN, MCTP2, PIGM, DIPK1A, STARD9, ZFP36L2, CERS2, RNF167, MDH2, ZNF783, GC, BBS1, NSDHL, MATN3, SSR1, PANK2, QSOX1, APEX1, FURIN, LPAR5, LAMP2, NOC3L, ALB, SNAP29, NVL, MRPS27, COPA, CPA5, DUSP28, ADIPOQ, LBP, RPP38, DEGS2, GDF11, MANEA, UGT1A6, GOT2, ZNF396, ALOX15B, C1RL, RSAD1, EEF1G, FANCE, GATA3, TDRP, CES2, NFIB, MTR, TTPA, ELOVL6, LY6E, BLOC1S1, ZNF785, NSL1, POLR2D, ITIH2, ACOX2, ICMT, MGAT4A, ABCB4, SMIM15, ST6GAL1, SLC22A11, ZNF529, MX2, KLHDC7A, FUT9, SDC1, ERBB2, F12, NME4, IL12RB2, CLXN, SOD2, CALHM6, FAH, IGF2, CARD10, TRPC4, CLUH, IGFBP2, IGF1, SPINT1, CABLES1, EIF4A2, DNA2, ATF4, NFIC, PXMP4, ZFHX3, SLC25A15, LPIN3, NR2C1, PPIL3, OXER1, ZNF397, SLC41A2, COG8, ATP5F1B, DNAH3, GLO1, PRR5L, SPATA22, POP4, TIMM8B, PECR, GABPB2, NEU2, CLEC5A, GPR173, RPS6, CARS2, ZBTB25, SEPHS2, PLEKHF1, FZD6, RPP30, TBCE, NRN1, ZNF697, CYP2C18, FBXO9, COL27A1, SETD6, TAF1A, TXNIP, UBB, NEMP2, EARS2, PKHD1, DNASE1L3, IRF6, EIF1, SYS1, ZBED8L, RPL7L1, POP7, OTUD1, AMDHD2, CDK5RAP1, HPDL, BMPR2, GAL3ST3, FADS2, EBF1, HMGCS2, SERPING1, RNPEP, NUP62, THOC7, TTR, UBR3, GBP6, CYTH4, EHD2, KIAA1217, TBX3, NDUFS2, ART3, AGMAT, PDPR, PNLIPRP1, GSAP, HEXIM1, IL17RA, TDP2, TRIM13, LIMK1, MX1, TMC8, RFXAP, SOCS6, NADK, NELL1, TGM2, TAP2, PLAAT4, DOHH, DMAC1, ACTA2, LRRC31, SEC61A1, KRABD3, UBE2A, LRRC8B, GLE1, PKNOX1, DYRK3, RPL35A, UROC1, PRPF6, TPRG1, BLOC1S3, MSRA, ZNF516, MOB1A, BATF2, SPIDR, TRMT10B, FAM199X, COL4A4, UEVLD, PRKCSH, ALDH4A1, NIT2, F9, BNIP3, AURKB, AGT, CEBPD, SERPINA11, FAM181A, SPN, CLPS, DRC12, IGSF23, FKBP11, GUF1, FBXO25, PEPD, KRT8, IGFBP4, ZWINT, FADD, COL12A1, FGA, VAT1, SHLD2, ANP32E, PTCD3, NBN, UNC13B, SLC2A11, PITRM1, SRGAP2, CLTA, ACTB, COL10A1, ACACA, TLR7, TSPAN33, GRID2IP, SFXN5, DENND2D, ATG9A, AMACR, PWP2, SLC28A2, MFSD8, GPR35, SRP9, PSMB5, SSR4, PRKAG2, ACSM5, SCMH1, VPS8, SDR9C7, KPNB1, NMD3, PEX26, TIPIN, ERICH5, MNX1, NELFB, EIF3K, SMTNL1, PTPRK, ZNF774, KIAA1191, CFLAR, SLC22A1, RPL27, MATN1, TXNDC16, RIPOR1, TEX14, CPS1, IGSF6, PAH, METTL22, PER1, ZMYM5, UVSSA, BLM, TIPE1, RREB1, LSM10, MALSU1, CYP7B1, MEGF9, RASSF3, CCDC61, CCDC170, SERPINA1, RERG, INSL6, PYROXD1, DIAPH1, BCL2L2, LYVE1, KLHL31, INTS4, AKT3, AGK, MDH1, SLC4A2, ABCA8, APOC1, PRSS2, GTF3C6, MTX3, CD160, MDM4, MAT1A, CTNNA1, NUP42, KIAA0930, FTH1, LAMP1, TBXA2R, RGR, H6PD, PTRH2, PSMD9, UFM1, APOE, FEM1A, GOLGA3, THEM6, EXOSC2, OSBPL11, CHST13, EIF1AX, MED13, LDLR, SLC25A6, QDPR, EPPK1, HPX, PPIB, TMEM97, RPL3, NPC1L1, ACTG2, ACADL, TRPV1, FANCF, RELL1, RWDD2B, LRRC2, DPH2, FZD1, APOA1, ERLIN2, CALR, HS3ST3B1, FTL, GNA15, MED23, SDHAF2, PLA2G6, TIMM50, RAD23B, ROR2, RHAG, IGFBP1, DDX28, LATS1, NDUFAF4, UQCRH, DCHS1, C3AR1, ZFP14, GFM1, RBP4, GLT6D1, ARHGAP28, GALM, DGKQ, SHMT1, RPS2, CLPTM1, RPL8, ABLIM1, PNPO, ENO1, EMC3, HMGB1, IFIH1, RPN1, DHDH, SERPIND1, IFNAR1, TMEM254, CPN2, RPL37A, PEX13, TASOR, RFNG, SIAE, RARA, DAO, SALL1, MFAP5, TMBIM6, PHF21A, MAMSTR, G6PC1, JUN, GAMT, MRPL30, RPS9, UPB1, ZBTB21, HAS3, CEL, MAPK8, VPS4A, FMO3, ABLIM3, MYO9B, ADM5, CLU, NHLRC3, PPP2R1A, EBAG9, TCF25, TRIB2, MAPK1IP1L, SVEP1, LBX2, PEX1, HAAO, AGPAT2, DEPTOR

Column: pbio.3000166.s034.xlsx-Tumat_muscle_HS-RN7SL1
Genes (144): TTN, UFM1, DDIT4, DRC12, UBE2A, CALHM6, PEX13, HEG1, TTC32, IRX5, TNNC2, GTPBP8, LYVE1, PRMT8, BNIPL, TUBD1, PRPF38B, GAS2L1, MANEA, MCFD2, LIX1L, TIPIN, SPAG4, MRPS27, NSDHL, MDM4, THOC7, RPP38, COTL1, SBNO2, POP4, EXTL1, RFX7, DMAC1, CPT1B, KLHL31, NEMP2, AGK, CDCP1, SIAE, CMTM7, IGSF23, APOA1, PNRC2, OS9, CEP85L, EMB, TRAP1, LPAR5, NSL1, ADIPOQ, WNT8A, HPDL, MAPK1IP1L, SOD2, CDH8, GINS4, ZBTB37, SNX18, PDCD4, C7, CARD6, AGBL5, ZNF774, TMEM242, PKNOX1, MTR, CFAP53, SLC37A2, NVL, TLR7, XAF1, NDUFB5, COL4A4, HMGB1, TRIM41, AKT3, SLC28A2, TMEM170B, RWDD2B, VARS2, PIGG, LMLN, STARD9, AURKB, IL17RB, COG8, ASIP, LRP12, MYH9, PIGM, B4GALT1, CLEC5A, NELL1, RNF213, TSPAN9, SPTAN1, FAM185A, COL1A1, G6PC1, TXNDC16, ACADL, UPB1, ZWINT, INTS1, MYH1, ART3, ST6GAL1, IRF6, PNKD, MED12, INPP5K, FUT9, RNF217, RXRB, KAT6B, NR2C1, CATSPERQ, GNA15, ZNF507, MED23, APELA, KIRREL1, TRAPPC13, BATF2, MALSU1, TRMT10B, FOXO3, MYO7B, PTCD3, HJV, AASDH, RBMS3, SPINT1, SIDT2, DDX28, SGCG, GFM1, PLIN1, PPIL3, PGPEP1, INPP1, RERG, ACTA1
